Paper: PMC12214792
Gene lists read by software from the paper's tables and supplementary files (Rummagene). Names were converted to human gene symbols, whatever the organism studied; row order is not kept.

Column: 41598_2025_6262_MOESM1_ESM.docx-0-Gene_Name
Genes (13): AEBP1, COL1A1, COL3A1, CREB3L1, DCN, FAP, FN1, FNDC1, GAPDH, LUM, MMP2, MSC, THBS2

Column: 41598_2025_6262_MOESM1_ESM.docx-4-J1_Group_n_7
Genes (7): CDKN2A, ETV7, HEY2, HOXD1, IFI27, MESP1, OASL

Column: 41598_2025_6262_MOESM1_ESM.docx-5-J2_Group_n_37
Genes (37): BEX1, DACH1, DACT2, EBF4, EMX2, FOXJ1, FOXL2, GATA4, GLI2, GREB1, HIF3A, HMGA2, HOXB8, ID4, LHX1, MDFI, MLXIPL, MYCL, MYCN, MYT1, NPAS3, NR2F1, NR5A1, PAX2, PEG3, PGR, PLAGL1, RXRG, SATB1, SOX11, SOX6, SP5, TBX2, TCF7L1, VAX2, ZNF423, ZNF703

Column: 41598_2025_6262_MOESM1_ESM.docx-6-J3_Group_n_7
Genes (5): CIITA, RUNX1, RUNX3, TFAP2C, TRPS1

Column: 41598_2025_6262_MOESM1_ESM.docx-7-J4_Group_n_17
Genes (17): AEBP1, CREB3L1, ETV1, HOPX, HOXA3, HOXA5, MSC, NDN, PRRX1, RUNX2, SNAI2, TSHZ3, TWIST1, TWIST2, ZFHX4, ZFPM2, ZNF521

Column: 41598_2025_6262_MOESM1_ESM.docx-9-Name
Genes (13): COL11A1, COL1A1, COL1A2, COL3A1, DCN, FAP, FN1, FNDC1, ITGA11, LUM, MMP2, MSC, THBS2
